Gene lists read by software from the paper's tables and supplementary files (Rummagene). Names were converted to human gene symbols, whatever the organism studied; row order is not kept.

Genes (127): PRUNE1 WWOX DNM1 EPM2A FGFR3 RBMX TSC2 EIF2S3 DPM1 DEAF1 SMC1A STX1B ALG13 KCNQ2 PCDH19 ATP7A KCNC1 COL4A2 STAMBP ATP1A2 ATP1A1 CDKL5 CSNK2B PDK1 SYNGAP1 CLTC BRAF SCN2A MSL3 HCN1 WASHC5 SLC12A5 SCN1B TRIO HSD17B10 KCNB1 FOLR1 GOSR2 PLPBP RORA PRRT2 SLC9A6 PPP3CA SCN8A SLC6A8 PACS2 MT-ATP6 TBL1XR1 ALDH7A1 DEPDC5 ADAM22 EXOC8 PIGT DMPK PTPN23 DYNC1H1 PIGQ TAOK1 KCNA2 GABRA1 CSNK2A1 MACF1 CHD2 BRAT1 MAGEL2 ADSL GRIN2A KCTD3 SPG11 KCNH5 TUBA1A ATP6V0C SCN1A NPRL3 SHANK3 ATP1A3 KIF1A GLUL WDR45 UBA5 SLC2A1 KARS1 TPP1 PPFIBP1 MICAL1 FGF13 SNAP25 GRIN1 GABRB3 ATP2B2 GRIA2 STXBP1 TBC1D24 SLC6A1 MOCS2 EIF2B4 FOXG1 UBE3A CACNA1E UFSP2 AKT3 YIF1B ELFN1 HNRNPU GRIN2D PTPN11 CARS2 ASNS MECP2 CNTNAP2 GNAO1 GABRG2 ALG6 COL4A1 NEXMIF AP4B1 OPHN1 TSC1 GABRB1 CDK19 PIGA CHRNA4 CACNA1A GRIA3 KCNT1 PPP2R5D PIGG
Column: EPI-66-2966-s001.xlsx-supplementary_table9_v2_01-Unnamed_14

Genes (41): RELN KCNA1 ATAD3A KCNMA1 TAF1 MECP2 PUM1 NPRL3 SCN2A RORB CHD4 MBD5 PNPLA8 SLC9A6 NBEA TAF2 HCN1 PIK3CA KDM4B MED23 GABRG2 ANKRD11 CACNA1A BRPF1 SDHB SLC1A4 DEPDC5 FBXW11 POLG SCN1A CHRNB2 NEUROD2 SETD1A SGCE SCN3A GMPPB GRIA4 PAK3 KCNA2 ARHGEF9 STX1B
Column: EPI-66-2966-s002.xlsx-supplementary_table10_v3_01-Unnamed_13

Paper: PMC12371643
